Paper: PMC7862363
Source: Rummagene, which extracts columns of genes from supplementary tables. Genes are given as human symbols even where the study used another organism, and not in the table's order.

Column: 41419_2021_3404_MOESM2_ESM.docx-0-Target_Primer_Name
Caption: 2−ΔΔCt method. The sequences and resources of the primers are listed in Supplemental Table **1**  Supplemental Table 1. Primers used for qRT-PCR and ChIP
Genes (8): SPARC, DLX5, RUNX2, SP7, ALPL, ACTB, OMD, BMP2

Column: 41419_2021_3404_MOESM4_ESM.docx-0-Epitope_Antigen_or_Product_name
Caption: (Selleck chemicals). The protein concentration in the supernatant was determined by Bradford protein assay. **3**  Supplemental Table 3. Antibodies
Genes (6): BMP2, SMAD1, SMAD4, SMAD5, OMD, BGLAP
